Paper: PMC5242433 (part 2 of 2)
Source: Rummagene, which extracts columns of genes from supplementary tables. Genes are given as human symbols even where the study used another organism, and not in the table's order.

Column: pone.0167488.s005.xlsx-s4_nkc_d3-Ensembl_Gene_ID; pone.0167488.s005.xlsx-s4_nkc_d3-Ensembl_Gene_Name
Genes (68): CDC25A, MYBL2, ASPM, FAM111B, E2F7, APOBEC3B, NCAPH, E2F1, MCM4, KIFC1, HJURP, PRR11, DLGAP5, CDCA8, TPX2, CKAP2L, POLQ, CDKN1C, NUSAP1, ASF1B, TROAP, BRCA2, CENPF, CCNA2, ZWINT, CENPE, CDCA5, KIF18B, CENPM, RRM2, TYMS, CDC20, ESCO2, PKMYT1, ESPL1, DTL, UBE2T, SAPCD2, ANLN, KIF18A, UBE2C, BUB1B, BUB1, SKA3, PAQR4, KIF14, TK1, CDCA2, CDK1, MKI67, BIRC5, GTSE1, PIMREG, NCAPG, KNL1, E2F8, AURKB, KIF20A, CENPU, MCM10, KIF2C, KIF15, STMN1, TICRR, TOP2A, KIF23, CCNE1, E2F2

Column: pone.0167488.s005.xlsx-s4_nkc_d28-Ensembl_Gene_ID
Genes (60): SLC8A1, IFNGR2, ENHO, NIBAN2, GCA, KCNMB1, ARHGEF11, MYOF, CIITA, ATP6V0A1, JUP, HLA-DPA1, ADGRD1, SLC37A2, CST3, EMP1, LILRA2, GAPT, MARCHF1, TIMP2, SEMA3C, FCER1A, CD33, ZNF385A, SEMA4A, RAB34, ACP3, BMF, LY86, TNFAIP2, CYP2S1, HLA-DQB1, OSCAR, SULF2, LRRK1, CACNA2D3, HLA-DRB1, CTSH, EMILIN2, JAML, FGD2, KCNC3, ARHGEF40, ALCAM, HLA-DMB, SLC15A3, CARD9, ANXA5, GRN, HLA-DRA, HPSE, GABBR1, C19orf38, CD1C, NOD2, CLEC4A, IFI30, FAM20C, IGSF6, AHR

Column: pone.0167488.s005.xlsx-s4_nkc_d28-Ensembl_Gene_Name
Genes (61): ACP3, CD1C, FCER1A, FGD2, SLC8A1, ADGRD1, EMP1, CYP2S1, MYOF, IFNGR2, C19orf38, HPSE, SLC37A2, GAPT, SEMA3C, ARHGEF11, JAML, ZNF385A, HLA-DRA, HLA-DPA1, GRN, LILRA2, ENHO, FAM20C, BMF, CTSH, SULF2, SIGLEC5, HLA-DQB1, GABBR1, TNFAIP2, CACNA2D3, CLEC4A, CST3, LY86, ARHGEF40, OSCAR, KCNMB1, HLA-DMB, JUP, GCA, NIBAN2, ANXA5, IGSF6, RAB34, IFI30, TIMP2, SLC15A3, CARD9, ATP6V0A1, EMILIN2, MARCHF1, SEMA4A, HLA-DRB1, KCNC3, CIITA, AHR, CD33, LRRK1, NOD2, ALCAM

Column: pone.0167488.s005.xlsx-s4_tcl_d1-Ensembl_Gene_ID
Genes (44): NFIX, FBXO6, TRAFD1, DTX3L, ACOT7, SAMD9L, CETP, RSAD2, RGS1, IRF1, BCL3, CMPK2, TNFSF13B, XAF1, IFI44, SMTNL1, IFIT3, IFI30, IFI35, GBP5, SOCS3, IFI44L, TYMP, PARP9, GBP1, OAS1, IRF8, CIMAP1B, GBP4, EPSTI1, CD38, CEACAM1, SAMD4A, CLMB, CSF1, GBP2, APOL6, UBE2L6, ICAM1, MUC1, MZB1, ETV7, STAT1, CAPN14

Column: pone.0167488.s005.xlsx-s4_tcl_d1-Ensembl_Gene_Name
Genes (43): IFI44, UBE2L6, CAPN14, STAT1, CLMB, IFIT3, ETV7, SMTNL1, NFIX, IRF1, CIMAP1B, GBP2, FBXO6, XAF1, RSAD2, TYMP, IFI30, IRF8, CEACAM1, IFI35, MUC1, PARP9, RGS1, GBP4, IFI44L, DTX3L, CETP, TRAFD1, TNFSF13B, OAS1, ACOT7, SAMD9L, APOL6, BCL3, GBP1, ICAM1, CMPK2, CSF1, SAMD4A, EPSTI1, SOCS3, CD38, GBP5

Column: pone.0167488.s007.xlsx-s6_all_d1-Ensembl_Gene_ID; pone.0167488.s007.xlsx-s6_all_d1-Ensembl_Gene_Name
Caption: **S6 Table**  Intersection of significantly differentially expressed gene sets between cell types and time points.(XLSX)  Click here for additional data file
Genes (5): STAT1, PARP9, EPSTI1, GBP1, IRF1

Column: pone.0167488.s007.xlsx-s6_dnc_d1_bcl_d1-Ensembl_Gene_ID; pone.0167488.s007.xlsx-s6_dnc_d1_bcl_d1-Ensembl_Gene_Name; pone.0167488.s007.xlsx-s6_mnc_d1_bcl_d1-Ensembl_Gene_ID; pone.0167488.s007.xlsx-s6_mnc_d1_bcl_d1-Ensembl_Gene_Name
Caption: **S6 Table**  Intersection of significantly differentially expressed gene sets between cell types and time points.(XLSX)  Click here for additional data file
Genes (12): GBP4, STAT1, IRF1, GBP1, GBP2, PARP9, UBE2L6, EPSTI1, GBP5, HAPLN3, APOL6, FBXO6

Column: pone.0167488.s007.xlsx-s6_dnc_d3_dnc_d1-Ensembl_Gene_ID; pone.0167488.s007.xlsx-s6_dnc_d3_dnc_d1-Ensembl_Gene_Name
Caption: **S6 Table**  Intersection of significantly differentially expressed gene sets between cell types and time points.(XLSX)  Click here for additional data file
Genes (8): AIM2, NCF1, ZNF704, SDC3, CCR1, SERPING1, LGALS3BP, ALDH1A1

Column: pone.0167488.s007.xlsx-s6_mnc_d1_dnc_d1-Ensembl_Gene_ID
Caption: **S6 Table**  Intersection of significantly differentially expressed gene sets between cell types and time points.(XLSX)  Click here for additional data file
Genes (108): TYMP, ADGRD1, CUL1, SERPING1, GBP1, IFITM1, CD40, RHOBTB3, SLAMF7, GBP2, PLSCR1, ISG15, DDX60, SOCS3, NCF1, GAS6, IRF7, IL1R1, XAF1, STOM, MT2A, UBE2L6, XKR8, ANKRD22, DYSF, AMIGO2, APOL2, CMPK2, SAMD4A, FRMD3, STAT1, PSMB9, SLC6A12, KLHDC7B, PARP9, ETV7, PARP14, LGALS3BP, EXOC3L1, CDK5R1, KREMEN1, GBP4, C2, AANAT, HERC5, VAMP5, NLRC5, PITPNM2, SMTNL1, TAP1, CFB, BATF2, IFI44, IRF1, TIFA, FBXO6, OAS3, PSME2, APOL1, SLAMF8, APOL4, IFI44L, HAPLN3, CXCL10, LAP3, DTX3L, APOL3, ISG20, SAMD9L, IFIT1, PLAAT4, IFIT3, SOX12, PLAC8, CASP7, TAP2, IFIT2, OLIG1, CD38, ENPP2, IFI35, TNFSF10, FCGR1A, STAMBPL1, PRRT2, APOL6, GBP5, LDLR, CIMAP1B, ASAP2, LMNB1, PIM1, CDCP1, AIM2, NEXN, FCRL6, SDC3, FFAR2, CD7, TGM2, EPSTI1, GBP3, CD274, MUC1, ZBP1, WARS1, RNF213, IDO1

Column: pone.0167488.s007.xlsx-s6_mnc_d1_dnc_d1-Ensembl_Gene_Name
Caption: **S6 Table**  Intersection of significantly differentially expressed gene sets between cell types and time points.(XLSX)  Click here for additional data file
Genes (109): EPSTI1, APOL3, BATF2, ASAP2, CASP7, HAPLN3, IFI44L, STAMBPL1, NLRC5, APOL2, APOL1, LMNB1, CD274, APOL6, KREMEN1, FCGR1A, ADGRD1, RHOBTB3, CD7, SOX12, ENPP2, IRF7, NCF1, GBP5, CUL1, CD40, SERPING1, CDK5R1, PSME2, SCO2, IFITM1, VAMP5, EXOC3L1, NEXN, SAMD4A, SLAMF8, MUC1, AMIGO2, IFIT1, IFI35, ETV7, TAP2, TAP1, PLSCR1, CD38, GBP3, ANKRD22, APOL4, ZBP1, XKR8, FRMD3, PARP14, SLC6A12, OAS3, GAS6, UBE2L6, RNF213, IFIT2, SLAMF7, IFIT3, LAP3, WARS1, SOCS3, HERC5, OLIG1, PLAAT4, FCRL6, GBP4, PITPNM2, TGM2, PRRT2, PSMB9, TIFA, CMPK2, AANAT, SDC3, SMTNL1, PIM1, TYMP, IFI44, FBXO6, FFAR2, LGALS3BP, CXCL10, IL1R1, CFB, C2, PLAC8, IDO1, MT2A, SAMD9L, AIM2, ISG20, KLHDC7B, PARP9, GBP1, DDX60, STAT1, CIMAP1B, XAF1, CDCP1, TNFSF10, STOM, LDLR, DTX3L, ISG15, DYSF, GBP2, IRF1

Column: pone.0167488.s007.xlsx-s6_mnc_d1_dnc_d3-Ensembl_Gene_ID; pone.0167488.s007.xlsx-s6_mnc_d1_dnc_d3-Ensembl_Gene_Name
Caption: **S6 Table**  Intersection of significantly differentially expressed gene sets between cell types and time points.(XLSX)  Click here for additional data file
Genes (6): AIM2, SERPING1, NCF1, LGALS3BP, TCN2, SDC3

Column: pone.0167488.s007.xlsx-s6_neu_d1_bcl_d1-Ensembl_Gene_ID; pone.0167488.s007.xlsx-s6_neu_d1_bcl_d1-Ensembl_Gene_Name
Caption: **S6 Table**  Intersection of significantly differentially expressed gene sets between cell types and time points.(XLSX)  Click here for additional data file
Genes (12): UBE2L6, GBP4, GBP1, TRIM69, IRF1, EPSTI1, APOL6, PARP9, GBP5, GBP2, FBXO6, STAT1

Column: pone.0167488.s007.xlsx-s6_neu_d1_dnc_d1-Ensembl_Gene_ID
Caption: **S6 Table**  Intersection of significantly differentially expressed gene sets between cell types and time points.(XLSX)  Click here for additional data file
Genes (79): STAMBPL1, AIM2, STAT1, TAP2, TYMP, PARP9, EXOC3L1, PSMB9, SERPING1, LAP3, UBE2L6, STOM, CASP7, ETV7, IFIT3, AANAT, KREMEN1, FCGR1A, TIFA, DTX3L, ANKRD22, BATF, IRF7, ZBP1, SAMD9L, CD7, PLAAT4, SLAMF7, RNF213, IFI44L, GBP5, EPSTI1, APOL3, IFI6, GBP2, ARMH1, IFIT1, OAS3, APOL2, TAP1, GBP4, GBP3, GBP1, NLRC5, PARP14, WARS1, IRF1, BATF2, VAMP5, TFEC, LHFPL2, OLIG1, IFI35, APOL1, IFI44, CD274, APOL4, RASGRP3, KLHDC7B, IFITM1, MT2A, FBXO6, SMTNL1, IFIT2, HERC5, CMPK2, APOL6, CIMAP1B, ANGPT1, FRMD3, CACNA1A, PLSCR1, ISG15, XAF1, DDX60, ATF3, IDO1, ISG20, PSME2

Column: pone.0167488.s007.xlsx-s6_neu_d1_dnc_d1-Ensembl_Gene_Name
Caption: **S6 Table**  Intersection of significantly differentially expressed gene sets between cell types and time points.(XLSX)  Click here for additional data file
Genes (80): EPSTI1, SLAMF7, NLRC5, IFI6, IFI44L, GBP1, CMPK2, TFEC, CIMAP1B, WARS1, BATF2, APOL3, KLHDC7B, APOL1, XAF1, DTX3L, IFI44, PARP14, FRMD3, APOL6, PSMB9, EXOC3L1, TIFA, ISG20, STAT1, ISG15, IRF7, SMTNL1, FBXO6, PLSCR1, IFITM1, OLIG1, SERPING1, ANKRD22, LHFPL2, ATF3, PLAAT4, APOL2, STAMBPL1, UBE2L6, SAMD9L, ETV7, IFIT1, VAMP5, TAP1, RASGRP3, CD7, GBP5, CD274, BATF, IFIT2, DDX60, AIM2, ARMH1, TAP2, AANAT, MT2A, PSME2, OAS3, RNF213, ANGPT1, LAP3, SCO2, TYMP, CASP7, IFI35, GBP4, APOL4, IDO1, ZBP1, GBP2, FCGR1A, STOM, IRF1, GBP3, HERC5, KREMEN1, PARP9, CACNA1A, IFIT3

Column: pone.0167488.s007.xlsx-s6_neu_d1_mnc_d1-Ensembl_Gene_ID
Caption: **S6 Table**  Intersection of significantly differentially expressed gene sets between cell types and time points.(XLSX)  Click here for additional data file
Genes (118): CASP7, PARP14, CD9, LAP3, APOL3, IFIT1, OAS2, PSTPIP2, SMTNL1, IRF1, ISG15, GBP3, AIM2, ISG20, SAMD9L, GBP5, HLA-DOB, WARS1, SP140, STX11, CASP5, IFITM1, PLAAT4, VPS9D1, CALHM6, RAB20, HELZ2, TAP2, MX1, IFIT5, RTP4, IFI44, CLMB, IFITM3, SECTM1, FBXO6, IFI35, KLHDC7B, STOM, TAP1, GCH1, PRR5L, DTX3L, RSAD2, CD7, CD69, OAS3, XRN1, CD2AP, IRF7, CMPK2, APOL1, PARP9, OLIG1, APOL2, GBP2, OASL, FCGR1A, TIFA, PSMB9, FAM241A, FZD5, DDX60, TNFAIP6, FRMD3, PLSCR1, SEPTIN4, APOBEC3G, ERAP2, RNF213, IL12RB1, FANCL, VAMP5, GBP1, AANAT, KREMEN1, IFIT2, PML, CIMAP1B, APOL4, TARBP1, IL15RA, APOL6, KCNJ15, GBP4, SERPING1, IDO1, APOBEC3F, PSME2, CD274, CETP, NLRC5, SLAMF7, STAT1, IFI44L, ASPHD2, PCED1B, HERC5, STAT2, DUSP5, H2BC18, XAF1, ANKRD22, GLS, ZBP1, EXOC3L1, IGF2BP3, ETV7, VRK2, IFIT3, LMTK2, MT2A, TYMP, BRCA2, BATF2, UBE2L6, EPSTI1, STAMBPL1

Column: pone.0167488.s007.xlsx-s6_neu_d1_mnc_d1-Ensembl_Gene_Name
Caption: **S6 Table**  Intersection of significantly differentially expressed gene sets between cell types and time points.(XLSX)  Click here for additional data file
Genes (118): BRCA2, RAB20, APOBEC3F, FRMD3, CASP7, IFIT1, XAF1, KREMEN1, TIFA, STX11, IFIT5, DUSP5, SERPING1, FZD5, OAS3, IFIT3, MX1, GCH1, PARP9, PCED1B, CD69, H2BC18, NLRC5, STAT1, CD9, CLMB, CASP5, RSAD2, FANCL, PSME2, MT2A, PML, UBE2L6, DTX3L, PSMB9, TARBP1, APOL2, FBXO6, OASL, LMTK2, VPS9D1, CD274, GLS, APOL6, RNF213, WARS1, GBP5, PLAAT4, AIM2, KLHDC7B, CD7, GBP1, FCGR1A, OAS2, VAMP5, ISG20, FAM241A, STAT2, STAMBPL1, AANAT, SAMD9L, APOBEC3G, CIMAP1B, APOL4, SEPTIN4, IRF1, IRF7, IFI35, XRN1, ANKRD22, ERAP2, RTP4, IL12RB1, CETP, EPSTI1, CD2AP, IFITM1, IGF2BP3, SLAMF7, BATF2, HLA-DOB, PARP14, STOM, ASPHD2, IFIT2, TAP2, APOL1, TYMP, KCNJ15, CALHM6, IDO1, IFI44L, EXOC3L1, SMTNL1, DDX60, OLIG1, HERC5, LAP3, SCO2, GBP3, CMPK2, ETV7, TNFAIP6, IFI44, ZBP1, GBP2, PLSCR1, APOL3, SP140, TAP1, IFITM3, GBP4, SECTM1, ISG15, IL15RA, PSTPIP2, PRR5L, VRK2

Column: pone.0167488.s007.xlsx-s6_neu_d3_dnc_d1-Ensembl_Gene_ID; pone.0167488.s007.xlsx-s6_neu_d3_dnc_d1-Ensembl_Gene_Name
Caption: **S6 Table**  Intersection of significantly differentially expressed gene sets between cell types and time points.(XLSX)  Click here for additional data file
Genes (39): LHFPL2, EPSTI1, IFIT3, IFI35, AIM2, FCGR1A, EXOC3L1, HERC5, GBP4, USP18, CMPK2, LAP3, SAMD9L, APOL3, CD274, IFI6, SERPING1, IFI44L, IFIT2, KLHDC7B, BATF2, GBP5, IFIT1, IFI44, SMTNL1, PARP14, GBP3, DDX60, ETV7, PLSCR1, ISG15, FRMD3, MT2A, OAS3, GBP1, VAMP5, TFEC, ZBP1, XAF1

Column: pone.0167488.s007.xlsx-s6_neu_d3_mnc_d1-Ensembl_Gene_ID; pone.0167488.s007.xlsx-s6_neu_d3_mnc_d1-Ensembl_Gene_Name
Caption: **S6 Table**  Intersection of significantly differentially expressed gene sets between cell types and time points.(XLSX)  Click here for additional data file
Genes (45): EXOC3L1, DDX60, IFI44L, GBP1, FCGR1A, IFI44, IFI35, CD2AP, BATF2, PARP14, CMPK2, SP140, OASL, ZBP1, RSAD2, IFIT5, GBP3, ISG15, VAMP5, SERPING1, GCH1, MT2A, IFITM3, FRMD3, CD274, SMTNL1, HERC5, EPSTI1, IFIT2, APOL3, GBP5, AIM2, GBP4, IFIT3, OAS3, KLHDC7B, MX1, SAMD9L, ETV7, RTP4, LAP3, IFIT1, OAS2, PLSCR1, XAF1

Column: pone.0167488.s007.xlsx-s6_neu_d3_neu_d1-Ensembl_Gene_ID; pone.0167488.s007.xlsx-s6_neu_d3_neu_d1-Ensembl_Gene_Name
Caption: **S6 Table**  Intersection of significantly differentially expressed gene sets between cell types and time points.(XLSX)  Click here for additional data file
Genes (94): GBP3, LAP3, TRIM6, GIMAP2, TSPAN13, SERPING1, RNF144A, DDX21, APOL3, OAS3, HLA-DRA, PCK2, IFI6, SP140, APOBEC3D, CD2AP, TFEC, ETV7, STOML1, GBP5, ZNF496, KLHDC7B, MX1, IFI35, HERC5, MOV10, RSAD2, GBP4, DHX58, LIPA, IFIT5, EIF2AK2, RHOC, IFIT2, IFIH1, LHFPL2, LY6E, FRMD3, SLFN5, ZCCHC2, TRIM5, VAMP5, SMTNL1, IFIT1, GALM, FCGR1A, TIMM10, IFI44, ZBP1, IFIT3, SAMD9L, CMTR1, WDR86, MT2A, AIM2, BTN3A3, SAMHD1, DDX60, CD274, ACO1, PLSCR1, HERC6, TMEM62, BST2, GCH1, TLDC2, IFI44L, CREB3L2, ISG15, OAS1, PARP10, GBP6, TRIM22, EPSTI1, GRAMD1B, OAS2, GBP1, OASL, BATF2, SPATS2L, P2RY14, LAMP3, IFITM3, CMPK2, PPM1K, RTP4, XAF1, MATCAP1, TMEM268, EXOC3L1, GIMAP1, PARP14, PARP12, SESTD1

Column: pone.0167488.s007.xlsx-s6_nkc_d1_bcl_d1-Ensembl_Gene_ID; pone.0167488.s007.xlsx-s6_nkc_d1_bcl_d1-Ensembl_Gene_Name
Caption: **S6 Table**  Intersection of significantly differentially expressed gene sets between cell types and time points.(XLSX)  Click here for additional data file
Genes (6): PARP9, IRF1, GBP1, STAT1, HAPLN3, EPSTI1

Column: pone.0167488.s007.xlsx-s6_nkc_d1_dnc_d1-Ensembl_Gene_ID; pone.0167488.s007.xlsx-s6_nkc_d1_dnc_d1-Ensembl_Gene_Name
Caption: **S6 Table**  Intersection of significantly differentially expressed gene sets between cell types and time points.(XLSX)  Click here for additional data file
Genes (13): OAS3, HAPLN3, TYMP, PARP9, IFI44L, GBP1, IRF1, IFIT3, STAT1, CMPK2, ETV7, CIMAP1B, EPSTI1

Column: pone.0167488.s007.xlsx-s6_nkc_d1_mnc_d1-Ensembl_Gene_ID; pone.0167488.s007.xlsx-s6_nkc_d1_mnc_d1-Ensembl_Gene_Name
Caption: **S6 Table**  Intersection of significantly differentially expressed gene sets between cell types and time points.(XLSX)  Click here for additional data file
Genes (14): CIMAP1B, IRF1, HAPLN3, CMPK2, TYMP, ETV7, STAT1, EPSTI1, IFI44L, PARP9, OAS3, GBP1, CETP, IFIT3

Column: pone.0167488.s007.xlsx-s6_nkc_d1_neu_d1-Ensembl_Gene_ID; pone.0167488.s007.xlsx-s6_nkc_d1_neu_d1-Ensembl_Gene_Name
Caption: **S6 Table**  Intersection of significantly differentially expressed gene sets between cell types and time points.(XLSX)  Click here for additional data file
Genes (13): OAS3, IFIT3, IRF1, PARP9, STAT1, IFI44L, ETV7, CIMAP1B, CMPK2, EPSTI1, TYMP, CETP, GBP1

Column: pone.0167488.s007.xlsx-s6_nkc_d1_neu_d3-Ensembl_Gene_ID; pone.0167488.s007.xlsx-s6_nkc_d1_neu_d3-Ensembl_Gene_Name
Caption: **S6 Table**  Intersection of significantly differentially expressed gene sets between cell types and time points.(XLSX)  Click here for additional data file
Genes (7): ETV7, EPSTI1, IFIT3, IFI44L, OAS3, GBP1, CMPK2

Column: pone.0167488.s007.xlsx-s6_nkc_d28_neu_d1-Ensembl_Gene_ID; pone.0167488.s007.xlsx-s6_nkc_d28_neu_d1-Ensembl_Gene_Name
Caption: **S6 Table**  Intersection of significantly differentially expressed gene sets between cell types and time points.(XLSX)  Click here for additional data file
Genes (7): CIITA, HLA-DRB1, IFI30, NOD2, HLA-DRA, HLA-DQB1, HLA-DMB

Column: pone.0167488.s007.xlsx-s6_tcl_d1_bcl_d1-Ensembl_Gene_ID; pone.0167488.s007.xlsx-s6_tcl_d1_bcl_d1-Ensembl_Gene_Name
Caption: **S6 Table**  Intersection of significantly differentially expressed gene sets between cell types and time points.(XLSX)  Click here for additional data file
Genes (11): UBE2L6, GBP2, GBP1, IRF1, GBP5, FBXO6, GBP4, EPSTI1, APOL6, PARP9, STAT1

Column: pone.0167488.s007.xlsx-s6_tcl_d1_dnc_d1-Ensembl_Gene_ID; pone.0167488.s007.xlsx-s6_tcl_d1_dnc_d1-Ensembl_Gene_Name
Caption: **S6 Table**  Intersection of significantly differentially expressed gene sets between cell types and time points.(XLSX)  Click here for additional data file
Genes (27): IFIT3, GBP1, DTX3L, IRF1, CMPK2, SAMD9L, GBP2, CD38, GBP5, APOL6, TYMP, IFI35, SOCS3, CIMAP1B, MUC1, UBE2L6, SMTNL1, IFI44, STAT1, FBXO6, GBP4, IFI44L, XAF1, EPSTI1, ETV7, PARP9, SAMD4A

Column: pone.0167488.s007.xlsx-s6_tcl_d1_mnc_d1-Ensembl_Gene_ID; pone.0167488.s007.xlsx-s6_tcl_d1_mnc_d1-Ensembl_Gene_Name
Caption: **S6 Table**  Intersection of significantly differentially expressed gene sets between cell types and time points.(XLSX)  Click here for additional data file
Genes (30): IRF1, EPSTI1, DTX3L, PARP9, STAT1, IFI35, APOL6, CIMAP1B, FBXO6, CLMB, TYMP, IFI44, GBP5, SOCS3, GBP4, UBE2L6, SMTNL1, GBP2, CMPK2, ETV7, XAF1, RSAD2, GBP1, CETP, IFI44L, CD38, SAMD9L, MUC1, IFIT3, SAMD4A

Column: pone.0167488.s007.xlsx-s6_tcl_d1_neu_d1-Ensembl_Gene_ID; pone.0167488.s007.xlsx-s6_tcl_d1_neu_d1-Ensembl_Gene_Name
Caption: **S6 Table**  Intersection of significantly differentially expressed gene sets between cell types and time points.(XLSX)  Click here for additional data file
Genes (32): CLMB, TYMP, GBP2, IRF1, RSAD2, GBP4, EPSTI1, SMTNL1, IFI30, DTX3L, CETP, APOL6, CIMAP1B, SAMD9L, IFI35, UBE2L6, GBP5, FBXO6, CEACAM1, ETV7, STAT1, ICAM1, IFI44, IFI44L, TNFSF13B, OAS1, PARP9, XAF1, CMPK2, IFIT3, GBP1, TRAFD1

Column: pone.0167488.s007.xlsx-s6_tcl_d1_neu_d3-Ensembl_Gene_ID; pone.0167488.s007.xlsx-s6_tcl_d1_neu_d3-Ensembl_Gene_Name
Caption: **S6 Table**  Intersection of significantly differentially expressed gene sets between cell types and time points.(XLSX)  Click here for additional data file
Genes (15): SAMD9L, XAF1, EPSTI1, ETV7, CMPK2, RSAD2, OAS1, IFIT3, GBP4, IFI44L, IFI44, SMTNL1, IFI35, GBP5, GBP1

Column: pone.0167488.s007.xlsx-s6_tcl_d1_nkc_d1-Ensembl_Gene_ID
Caption: **S6 Table**  Intersection of significantly differentially expressed gene sets between cell types and time points.(XLSX)  Click here for additional data file
Genes (14): CETP, STAT1, CSF1, CIMAP1B, CMPK2, TYMP, GBP1, IFI44L, IRF1, IFIT3, ETV7, EPSTI1, PARP9, MZB1

Column: pone.0167488.s007.xlsx-s6_tcl_d1_nkc_d1-Ensembl_Gene_Name
Caption: **S6 Table**  Intersection of significantly differentially expressed gene sets between cell types and time points.(XLSX)  Click here for additional data file
Genes (13): GBP1, TYMP, ETV7, PARP9, IFI44L, IFIT3, IRF1, CSF1, CETP, STAT1, CMPK2, EPSTI1, CIMAP1B

Column: pone.0167488.s008.xlsx-s7_dnc_mnc_neu_d1-Ensembl_Gene_ID
Caption: **S7 Table**  Core AS03-responsive gene set (dendritic cells, monocytes, and neutrophils day 1).(XLSX)  Click here for additional data file
Genes (70): KREMEN1, CD7, CIMAP1B, ETV7, IFI44L, TYMP, DDX60, FRMD3, ANKRD22, PSME2, KLHDC7B, IFIT1, SERPING1, PARP9, GBP5, LAP3, GBP1, IFI35, IFIT2, GBP3, EXOC3L1, RNF213, AIM2, APOL2, GBP2, FCGR1A, SAMD9L, CASP7, SLAMF7, APOL6, IFIT3, APOL4, IRF1, PLAAT4, AANAT, NLRC5, VAMP5, PSMB9, CD274, IDO1, STAMBPL1, TAP1, DTX3L, TAP2, XAF1, APOL1, MT2A, GBP4, SMTNL1, IFITM1, STOM, PARP14, TIFA, APOL3, HERC5, ISG15, ZBP1, PLSCR1, ISG20, OAS3, OLIG1, EPSTI1, STAT1, IRF7, BATF2, WARS1, FBXO6, UBE2L6, CMPK2, IFI44

Column: pone.0167488.s008.xlsx-s7_dnc_mnc_neu_d1-Ensembl_Gene_Name
Caption: **S7 Table**  Core AS03-responsive gene set (dendritic cells, monocytes, and neutrophils day 1).(XLSX)  Click here for additional data file
Genes (71): BATF2, OLIG1, ANKRD22, ISG15, APOL3, CASP7, AIM2, TYMP, PSMB9, IFITM1, IFIT2, STAT1, DDX60, STAMBPL1, ISG20, DTX3L, FCGR1A, APOL4, IFI44L, CD274, ZBP1, PARP9, UBE2L6, APOL6, TAP2, APOL2, WARS1, NLRC5, SLAMF7, TIFA, SAMD9L, VAMP5, OAS3, CD7, FRMD3, IFIT3, TAP1, GBP1, GBP4, AANAT, GBP2, PLAAT4, PLSCR1, GBP3, GBP5, XAF1, APOL1, MT2A, IFIT1, PARP14, SMTNL1, RNF213, CMPK2, PSME2, STOM, IFI35, IDO1, HERC5, IRF1, EPSTI1, KREMEN1, ETV7, KLHDC7B, SCO2, FBXO6, LAP3, IRF7, CIMAP1B, EXOC3L1, SERPING1, IFI44
